Paper: PMC11191355
Gene lists read by software from the paper's tables and supplementary files (Rummagene). Names were converted to human gene symbols, whatever the organism studied; row order is not kept.

Column: 40779_2024_Article_544.nxml-Table_1-FGF
Genes (6): FGF9, FGF8, FGF2, FGF1, FGF18, FGF23

Column: 40779_2024_Article_544.nxml-Table_2-FGF
Genes (5): FGF18, FGF19, FGF23, FGF2, FGF21
